Paper: PMC11133339
Gene lists read by software from the paper's tables and supplementary files (Rummagene). Names were converted to human gene symbols, whatever the organism studied; row order is not kept.

Column: 41467_2024_Article_48507.nxml-Table_1-Hub_gene
Genes (15): ACVR1B ASPM C16orf89 CEACAM5 CPA3 DKK3 DNAH10 IFT172 PDCD10 POLD2 PRKCSH RPL7A SARS1 SF3A1 ST13

Column: 41467_2024_Article_48507.nxml-Table_1-log2_FC
Genes (11): CCND1 DNAH5 EEF1E1 ERBB2 FN1 HSP90AB1 MET POSTN RPL23A SMARCA2 VCP

Column: 41467_2024_Article_48507.nxml-Table_1-Unnamed_7
Genes (15): DNAH5 ETAA1 FAM169A FN1 GNAS HS3ST4 MT3 PARPBP POFUT1 PPP1R9A PTCHD4 SLC13A3 SPTBN1 SUSD4 VPS18

Column: 41467_2024_48507_MOESM4_ESM.xlsx-Supplementary_Data_5-Unnamed_2
Genes (187): ABHD17C ACTG1 ADAM8 ALOX15B AMIGO2 ANXA2 APOB AR ASPM ASRGL1 ATP2A2 ATP2B4 ATP9A AURKB BANF1 BCAP31 CALM3 CALR CANX CCL4 CCNC CD163 CD200R1 CD274 CD33 CD36 CD44 CDH11 CDH6 CDON CHGB CIB2 CLC CLTC CLU COL14A1 COL3A1 COL4A1 CORO1C CPA3 CRABP2 CRIP2 CTSC CXCL10 CXCL9 CYP7B1 DAG1 DALRD3 DCN DDR2 DLC1 DNAJC12 ECM2 ECT2 EFNB2 EIF5A EPHB2 EPHX1 ERLIN2 EXT1 EZR FAM110A FAT1 FBN1 FGF13 FKBP5 FLNB FLRT1 FLT3 FN1 FZD7 GATA2 GATM GDNF GIN1 GLCCI1 GNAS GPI GTSE1 GZMB HCK HDAC9 HEY1 HJURP HK3 HMGN2 HSP90AB1 IFNGR2 IL10RA IL1RN IL7R IRAK4 ITGA10 ITGA5 KCNK2 KRABD4 LACTB LGR5 LOX LPP LRBA LTB4R LY96 LYN MAOB MAP3K10 MDFIC MEF2C MFAP4 MKI67 MS4A2 MT3 MXRA5 MYO10 NABP1 NAV3 NCAPG NFE2 NOTCH2 NOX1 NT5C3A NTHL1 NTRK1 OXCT1 PCP4L1 PDGFC PDIA4 PDLIM1 PEG3 PER2 PER3 PIP5K1B PLAGL1 PLPP1 PLXNB2 POR POSTN PPP1R1B PPP1R9A PRKCSH PTCHD4 PTGS1 RBP7 RELN RGS13 RYR3 SAMSN1 SCGB1A1 SCPEP1 SERPINB2 SF3A1 SF3B3 SH2D1B SIGLEC10 SIGLEC8 SIX4 SLC13A3 SLC25A46 SLC44A2 SLC5A5 SLC9A3 SLCO1B3 SPI1 SPTBN1 SSTR2 ST3GAL6 ST6GAL1 STAB1 SULT1E1 SUSD4 TBC1D16 TOX TP53BP1 TPM1 TPO TPRKB TPSAB1 TRPC6 TSC2 UBE2B UBR4 UGGT1 USP28 USP9X VMP1 VSIG4 YWHAH

Column: 41467_2024_48507_MOESM4_ESM.xlsx-Supplementary_Data_6-Unnamed_2
Genes (1112): ABCA13 ABCA3 ABCA4 ABHD17C ABL2 ABO ACE ACLY ACOX3 ACP3 ACTG1 ACVR1B ADAM8 ADAMDEC1 ADARB2 ADCY4 ADD1 ADGRB2 ADGRE2 ADGRL2 ADGRL3 ADI1 ADNP2 ADTRP AFG2A AFMID AGK AGPAT2 AGTRAP AHNAK AIG1 ALDH18A1 ALDH1L1 ALKBH2 ALOX15B ALYREF AMIGO1 AMIGO2 AMMECR1 AMPD1 ANGPT1 ANKRD49 ANKRD54 ANKS1B ANO7 ANO8 ANXA2 ANXA5 AP1S2 AP1S3 AP2B1 AP4E1 APH1A APLP2 APMAP APOB AR ARHGAP40 ARHGAP6 ARHGEF16 ARL15 ARMCX6 ARRDC4 ARSK ASPM ASRGL1 ASTN2 ATF6B ATF7 ATG3 ATG5 ATP13A4 ATP13A5 ATP2A2 ATP2B4 ATP5MK ATP6AP1 ATP6V1C2 ATP8B2 ATP9A AURKB AURKC AXIN2 AZGP1 B3GALT2 B3GALT4 B3GNT6 B3GNT7 B4GALT3 BAG6 BAHD1 BAIAP2L1 BANF1 BATF2 BCAN BCAP31 BCAS4 BHLHE40 BICDL1 BIRC5 BLVRB BLZF1 BMAL1 BMP8A BNC1 BPIFA1 BPIFB1 C16orf89 C17orf107 C19orf25 C19orf53 C1QB C1orf21 C2orf68 C2orf72 C3orf70 C6orf136 CACNA2D2 CACNB2 CACNB4 CADPS CADPS2 CALM3 CALR CANX CAPRIN1 CASP8AP2 CASTOR2 CBR4 CBX5 CCDC12 CCDC141 CCDC160 CCDC175 CCDC178 CCDC39 CCDC85A CCDC86 CCDC88C CCDC90B CCK CCL3 CCL4 CCL5 CCNA2 CCNC CCND1 CCR9 CCZ1 CCZ1B CD151 CD163 CD200R1 CD274 CD276 CD33 CD36 CD37 CD44 CD58 CD59 CD83 CDC45 CDH1 CDH11 CDH26 CDH6 CDK14 CDK15 CDON CDR2L CEACAM5 CEACAM7 CEBPD CECR2 CENPA CENPE CENPQ CEP162 CEP63 CEP72 CERS2 CFAP70 CFAP90 CHD7 CHD8 CHDH CHGB CHID1 CHLSN CHMP1A CHMP5 CHN1 CHRM1 CHST14 CHURC1 CIAO2A CIART CIB2 CISH CKAP2L CLC CLCA1 CLCF1 CLDN24 CLIP3 CLOCK CLSPN CLTC CLU CNNM4 CNPY3 CNPY4 CNTD1 CNTNAP1 COL14A1 COL3A1 COL4A1 COPA CORO1C COX11 COX6C COX7B CP CPA3 CPLANE1 CPNE1 CPPED1 CRABP2 CRCT1 CRIP2 CRIPTO CROT CRY2 CRYBG2 CSDE1 CSNK2A1 CSPG5 CSRNP3 CSTA CSTPP1 CTSC CUL7 CXCL10 CXCL11 CXCL9 CYB5R4 CYP27B1 CYP2A7 CYP2F1 CYP2J2 CYP2R1 CYP51A1 CYP7B1 CYRIA CYS1 CYTH1 DAG1 DALRD3 DBP DCAF4 DCBLD2 DCN DCPH1 DDB2 DDR2 DDX17 DDX24 DEPDC1B DERA DGKQ DHCR24 DHX8 DHX9 DKK3 DLC1 DNAAF6 DNAH1 DNAH10 DNAH5 DNAJC12 DPM1 DPM3 DPY30 DPYSL3 DQX1 DRC11 DRD1 DSC2 DSEL DSN1 DTX4 DUSP2 DYNC2H1 DYNC2LI1 EAF2 EBF3 EBP ECM2 ECT2 EDF1 EDIL3 EEF1E1 EFCAB7 EFNB2 EFS EIF4G1 EIF5A ELL3 ELOA EML1 EML4 ENC1 EPDR1 EPHA2 EPHB2 EPHX1 EPM2AIP1 EPS15 ERBB2 ERC1 ERGIC3 ERLIN2 ESYT2 ETAA1 ETFRF1 EXOC3L4 EXT1 EZR FAF2 FAM110A FAM110C FAM114A2 FAM149A FAM169A FAM177B FAM184A FAM222A FAM234A FANCB FANCE FASTKD3 FAT1 FAT3 FAT4 FAU FBN1 FBXL7 FCRL1 FCRL2 FCRL4 FETUB FEZ1 FGF13 FGFRL1 FHIP1B FHOD3 FIGNL1 FKBP15 FKBP5 FLNB FLRT1 FLRT2 FLT3 FLVCR2 FMN2 FN1 FNDC1 FOLR1 FOXM1 FPR2 FREM1 FRMPD4 FYRD1 FZD7 G3BP1 G3BP2 G6PC3 GABPA GALNT17 GALNT18 GANAB GAPVD1 GARNL3 GATA2 GATAD1 GATM GCSAML GDI1 GDNF GEMIN4 GEN1 GIN1 GIPC1 GJB1 GJB6 GLCCI1 GLG1 GLOD4 GLRB GLTP GNAS GNB5 GNE GOLGA6L10 GOLT1A GPI GPR107 GPR132 GPR153 GPR174 GPR34 GPSM2 GPT GPT2 GRPEL1 GRTP1 GTF3C1 GTPBP8 GTSE1 GXYLT1 GZMA GZMB H2AC11 H2AC12 H2AC13 H2AC14 H2AC16 H2AC4 H2BC17 H3C2 H3C3 H3C7 H4C13 H4C6 HACD1 HADHA HAUS1 HAVCR2 HCK HDAC9 HEG1 HEY1 HHLA2 HIVEP1 HJURP HK3 HLA-DPB1 HMG20A HMGN2 HNRNPA0 HNRNPC HOMER1 HOMER3 HPS4 HRH2 HS3ST4 HSFX1 HSP90AB1 HSP90B1 HSPA5 HUWE1 HYDIN HYKK IER3IP1 IFNGR2 IFT172 IFT25 IFT70A IL10RA IL1R2 IL1RN IL2RA IL31RA IL33R IL36R IL7R IL9R INHBA INPP5F INSR INTS8 IRAK4 ISLR ITCH ITGA10 ITGA5 ITGB5 ITM2C ITPRIPL2 JAG1 JAK3 JUP KAT7 KATNIP KCNA1 KCNIP4 KCNJ5 KCNK2 KCNK6 KCNMB3 KCTD12 KCTD20 KDM5C KIAA1549L KIF18B KIRREL1 KIT KLF4 KLK7 KLRB1 KPNA7 KRABD4 KRT23 KRT6B KRTCAP3 LACTB LAMC1 LAMC2 LARS2 LAYN LCORL LDLRAD3 LDLRAP1 LDOC1 LEPR LGR5 LHX2 LIG3 LILRA6 LIPG LMBR1L LOC128125822 LONRF1 LOX LPP LRBA LRIG1 LRP12 LRP2 LRP4 LRRC28 LRRC31 LRRC63 LRTOMT LSAMP LTB4R LTBP2 LURAP1 LY75 LY9 LY96 LYLDT1 LYN LYNX1 LYPD2 LYPD6 LYPLA1 LYSET LYST MACC1 MACO1 MACROH2A2 MAGED2 MAN2C1 MAOA MAOB MAP2 MAP3K10 MAP4K3 MAPK8IP3 MARS2 MBOAT2 MCTP2 MDFIC MDK MECP2 MED21 MED7 MEF2C MEFV MEOX1 MET METTL5 MFAP4 MFSD6 MFSD6L MGA MGAT4A MGME1 MKI67 MLLT1 MMP10 MOB4 MORF4L2 MOSPD1 MRE11 MRI1 MRLN MRPL11 MRPL24 MRPL4 MRPS31 MRPS6 MRTFA MRTFB MS4A2 MS4A4A MT3 MTSS1 MTUS2 MUC4 MUL1 MXRA5 MYBL1 MYEF2 MYLK3 MYO10 MYO1B MYO3B NABP1 NAGS NAV3 NCALD NCAPG NCOA2 NCSTN NDC80 NDUFA5 NDUFB3 NDUFB6 NEDD4 NEGR1 NEK7 NFATC2IP NFE2 NFYB NGB NHP2 NKX1-2 NKX3-1 NME5 NMI NOLC1 NONO NOS1AP NOTCH2 NOX1 NOX4 NPAS3 NR1D1 NR1H3 NR2C2AP NR2F1 NR3C1 NRCAM NRG1 NSMCE1 NT5C1B NT5C3A NTF4 NTHL1 NTRK1 NTRK2 NUCB1 NUDT13 NUF2 NUMB NUP54 NUP93 NXT2 ODC1 OLFM1 OPLAH OS9 OSTM1 OTULINL OXCT1 OXGR1 P2RX1 P2RX4 P2RY11 P4HA2 PAK5 PAM16 PARP6 PARPBP PCCB PCDH18 PCDHB11 PCIF1 PCP4L1 PCSK6 PDCD10 PDE3A PDE6A PDGFC PDIA3 PDIA4 PDLIM1 PDLIM5 PDSS1 PDZRN3 PEAK1 PEG10 PEG3 PER1 PER2 PER3 PFDN4 PFDN5 PGK1 PHGDH PI3 PIF1 PIGK PIGR PIGT PIGX PIP PIP4P2 PIP5K1B PJA1 PKD1L1 PKIG PLAGL1 PLAGL2 PLCE1 PLD4 PLK2 PLPP1 PLXNB2 PMP22 PNMA1 POFUT1 POGK POLD2 POLQ POLR2K POLR3H POLR3K POMT2 PON3 POR POSTN POU2F1 PPCS PPIB PPM1F PPME1 PPP1R12C PPP1R1B PPP1R9A PPP2R1A PPP4C PPWD1 PRDM1 PRDX5 PRDX6 PRICKLE3 PRKAB2 PRKCSH PRKDC PROB1 PROM1 PRPF4 PRPF8 PRPSAP1 PRR33 PRRT2 PRSS16 PSMC4 PTCHD4 PTGS1 PTPRA PTPRD PTPRF PTPRK PTPRQ PTPRT PTPRZ1 PTTG1IP PXDN QPRT QSOX1 RAB42 RAB6B RABEP2 RAD51 RANBP2 RASGRP4 RASSF4 RBIS RBM43 RBP7 RCBTB1 RCN1 RDH10 RELN REXO2 RFC4 RFK RGS12 RGS13 RHEX RIMS1 RIMS3 RLIM RNPS1 ROBO2 ROPN1B RPL14 RPL22L1 RPL23A RPL24 RPL4 RPL5 RPL7A RPN2 RPRD1B RPTN RPUSD2 RRAGB RRP9 RUMY1 RYR2 RYR3 SACS SAMD10 SAMHD1 SAMSN1 SAP30 SAP30L SAPCD2 SARS1 SCARA3 SCD5 SCGB1A1 SCGB2A1 SCGB3A1 SCLY SCML4 SCPEP1 SDC4 SDHAF2 SDHAF4 SECTM1 SELP SEMA3A SEMA3E SEMA6D SEPTIN1 SERPINB2 SERPINB7 SERPINE1 SERPINH1 SETD3 SEZ6L2 SF3A1 SF3B3 SF3B4 SGO1 SGPP2 SH2D1B SH3RF1 SH3RF2 SIGLEC10 SIGLEC6 SIGLEC8 SIGLEC9 SIK3 SIL1 SIRT7 SIX1 SIX2 SIX4 SLAMF7 SLC11A1 SLC13A2 SLC13A3 SLC16A10 SLC16A5 SLC16A6 SLC19A2 SLC23A2 SLC24A2 SLC25A46 SLC26A4 SLC35D4 SLC36A1 SLC39A8 SLC40A1 SLC41A1 SLC44A2 SLC45A4 SLC4A8 SLC52A3 SLC5A1 SLC5A12 SLC5A3 SLC5A5 SLC75A1 SLC9A3 SLC9B2 SLC9C1 SLCO1B3 SLCO4A1 SLIRP SLIT3 SLPI SMAD3 SMARCA2 SMPD2 SMTN SNRNP200 SNTG2 SNX17 SNX24 SNX29 SP140 SPACA9 SPAG4 SPAG7 SPATA18 SPATA31G1 SPDYE9 SPECC1 SPI1 SPIN1 SPINK7 SPPL3 SPRR2A SPTAN1 SPTBN1 SREBF2 SRSF7 SSR4 SSTR2 ST13 ST3GAL6 ST6GAL1 ST6GALNAC1 ST6GALNAC3 ST8SIA6 STAB1 STARD9 STAU1 STEAP4 STK35 STK38L STX19 STXBP3 SULT1E1 SUPT5H SUSD4 SWT1 TACC3 TAF12 TAGLN3 TBC1D16 TBCD TCF25 TCIRG1 TCP11L1 TCTN3 TEAD1 TEF TEFM TENM2 TENT5C TES TESMIN TESPA1 TFDP1 TGDS TGFBR3 TGM2 THY1 TIGD2 TIGD4 TIGIT TIMM17A TLR1 TLR5 TLR8 TM9SF4 TMBIM6 TMED10 TMEM109 TMEM131 TMEM185B TMEM205 TMEM222 TMEM231 TMEM71 TMPRSS11A TMPRSS11B TNF TNFSF10 TNKS TONSL TOX TP53BP1 TP53BP2 TP53I3 TPM1 TPMT TPO TPRKB TPSAB1 TPSB2 TRAF3IP2 TRAM1L1 TRAP1 TRAPPC11 TRAPPC14 TREML2 TRIM7 TRIT1 TROAP TRPC1 TRPC6 TSC2 TSPAN6 TTC22 TUSC3 TWF1 TXNDC17 TXNDC9 TYK2 UBA7 UBB UBE2B UBE2C UBR4 UBTD2 UBXN2B UCHL5 UGCG UGGT1 UGT1A1 UGT1A6 UGT1A8 UGT2A2 UHMK1 UNC79 USP11 USP28 USP5 USP53 USP7 USP9X UST UTRN VAV1 VCP VDR VGLL1 VMP1 VPS18 VPS25 VPS52 VSIG10 VSIG4 VSTM5 VWA2 WBP2 WDR1 WDR17 WDR43 WDR54 WDR97 WLS WNT5B WSCD2 WWP1 XDH XYLT2 YIPF3 YWHAE YWHAH ZBED11 ZBED3 ZBED8 ZBTB16 ZBTB37 ZBTB39 ZDHHC5 ZER1 ZFP41 ZNF106 ZNF189 ZNF211 ZNF275 ZNF324 ZNF331 ZNF382 ZNF391 ZNF423 ZNF469 ZNF563 ZNF572 ZNF597 ZNF613 ZNF655 ZNF704 ZNF777 ZNF823 ZNF845 ZNF85 ZNRF3 ZXDA

Column: 41467_2024_48507_MOESM4_ESM.xlsx-Supplementary_Data_7-Unnamed_2
Genes (266): ABCA13 ABHD17C ABO ACOX3 ACTG1 ADAM8 ADD1 ADGRE2 ADGRL3 ADTRP ALOX15B ALYREF AMIGO2 ANO7 ANXA2 APLP2 APOB AR ASRGL1 ATP2A2 ATP2B4 ATP8B2 ATP9A AURKB B4GALT3 BANF1 BCAP31 BCAS4 BICDL1 C16orf89 C2orf72 C3orf70 CACNB4 CALM3 CALR CANX CCNC CD163 CD200R1 CD274 CD33 CD36 CD44 CDH11 CDH6 CENPQ CEP72 CERS2 CHDH CIAO2A CIB2 CLC CLCA1 CLTC CLU CNNM4 CNTD1 COL3A1 COL4A1 CORO1C CPA3 CPPED1 CRABP2 CRIP2 CRY2 CTSC CXCL10 CXCL9 CYP7B1 CYS1 DAG1 DALRD3 DCN DCPH1 DDR2 DDX24 DLC1 DNAH10 DNAH5 DQX1 DRD1 DSEL EAF2 ECT2 EEF1E1 EFCAB7 EIF5A ELL3 EML1 EPHB2 ERGIC3 ERLIN2 ETAA1 ETFRF1 EXT1 FAM110A FAM169A FASTKD3 FAT1 FBN1 FCRL2 FKBP5 FLNB FLRT1 FN1 FNDC1 FREM1 FZD7 GALNT17 GANAB GAPVD1 GATA2 GATM GDNF GEN1 GLCCI1 GNAS GPI GPT2 GTSE1 GZMB HACD1 HAUS1 HCK HDAC9 HEY1 HJURP HMGN2 HS3ST4 HSP90AB1 IFNGR2 IFT172 IL10RA IL7R IRAK4 ITGA5 KDM5C LGR5 LMBR1L LRBA LRRC63 LTB4R LY96 LYLDT1 LYN MAOB MDFIC MDK MEF2C MFAP4 MGA MKI67 MRPL4 MT3 MXRA5 MYO10 MYO3B NAV3 NCSTN NEDD4 NOX1 NR2C2AP NSMCE1 NT5C3A NTHL1 NTRK1 NTRK2 NUP93 OPLAH OXCT1 OXGR1 PARPBP PCDH18 PCP4L1 PDCD10 PDGFC PDIA4 PDLIM1 PEG3 PER2 PLAGL1 PLPP1 POFUT1 POLQ POMT2 POSTN PPP1R1B PPP1R9A PRKCSH PRRT2 PTGS1 RAB42 RAB6B RBP7 RELN RGS13 ROBO2 ROPN1B RPRD1B SAMSN1 SCGB1A1 SCGB2A1 SCPEP1 SDHAF2 SF3A1 SF3B3 SIGLEC10 SIGLEC8 SIK3 SIX4 SLC16A10 SLC25A46 SLC26A4 SLC36A1 SLC44A2 SLC5A5 SLC75A1 SLC9A3 SLCO1B3 SNTG2 SNX17 SPI1 SPIN1 SPTAN1 SPTBN1 SSTR2 ST3GAL6 ST6GAL1 ST8SIA6 SULT1E1 SUPT5H SUSD4 TBC1D16 TCP11L1 TMBIM6 TMEM185B TMEM205 TMEM231 TMEM71 TONSL TOX TPM1 TPRKB TPSAB1 TRAM1L1 TREML2 TSC2 TXNDC9 UBE2B UBR4 UGGT1 USP11 USP28 USP5 USP9X VMP1 VPS18 VWA2 WSCD2 XYLT2 YWHAH ZBED3 ZNF331 ZNF382 ZNF391 ZNF655

Column: 41467_2024_48507_MOESM4_ESM.xlsx-Supplementary_Data_7-Unnamed_3
Genes (267): ABCA13 ABHD17C ABO ACOX3 ACTG1 ADAM8 ADD1 ADGRE2 ADGRL3 ADTRP ALOX15B ALYREF AMIGO2 ANO7 ANXA2 APLP2 APOB AR ASRGL1 ATP2A2 ATP2B4 ATP8B2 ATP9A AURKB B4GALT3 BANF1 BCAP31 BCAS4 BICDL1 C16orf89 C2orf72 C3orf70 CACNB4 CALM3 CALR CANX CCNC CD163 CD200R1 CD274 CD33 CD36 CD44 CDH11 CDH6 CENPQ CEP72 CERS2 CHDH CIAO2A CIB2 CLC CLCA1 CLTC CLU CNNM4 CNTD1 COL3A1 COL4A1 CORO1C CPA3 CPPED1 CRABP2 CRIP2 CRY2 CTSC CXCL10 CXCL9 CYP7B1 CYS1 DAG1 DALRD3 DCN DCPH1 DDR2 DDX24 DLC1 DNAH10 DNAH5 DQX1 DRD1 DSEL EAF2 ECT2 EEF1E1 EFCAB7 EIF5A ELL3 EML1 EPHB2 ERGIC3 ERLIN2 ETAA1 ETFRF1 EXT1 FAM110A FAM169A FASTKD3 FAT1 FBN1 FCRL2 FKBP5 FLNB FLRT1 FN1 FNDC1 FREM1 FZD7 GALNT17 GANAB GAPVD1 GATA2 GATM GDNF GEN1 GLCCI1 GNAS GPI GPT2 GTSE1 GZMB HACD1 HAUS1 HCK HDAC9 HEY1 HJURP HMGN2 HS3ST4 HSP90AB1 IFNGR2 IFT172 IFT70B IL10RA IL7R IRAK4 ITGA5 KDM5C LGR5 LMBR1L LRBA LRRC63 LTB4R LY96 LYLDT1 LYN MAOB MDFIC MDK MEF2C MFAP4 MGA MKI67 MRPL4 MT3 MXRA5 MYO10 MYO3B NAV3 NCSTN NEDD4 NOX1 NR2C2AP NSMCE1 NT5C3A NTHL1 NTRK1 NTRK2 NUP93 OPLAH OXCT1 OXGR1 PARPBP PCDH18 PCP4L1 PDCD10 PDGFC PDIA4 PDLIM1 PEG3 PER2 PLAGL1 PLPP1 POFUT1 POLQ POMT2 POSTN PPP1R1B PPP1R9A PRKCSH PRRT2 PTGS1 RAB42 RAB6B RBP7 RELN RGS13 ROBO2 ROPN1B RPRD1B SAMSN1 SCGB1A1 SCGB2A1 SCPEP1 SDHAF2 SF3A1 SF3B3 SIGLEC10 SIGLEC8 SIK3 SIX4 SLC16A10 SLC25A46 SLC26A4 SLC36A1 SLC44A2 SLC5A5 SLC75A1 SLC9A3 SLCO1B3 SNTG2 SNX17 SPI1 SPIN1 SPTAN1 SPTBN1 SSTR2 ST3GAL6 ST6GAL1 ST8SIA6 SULT1E1 SUPT5H SUSD4 TBC1D16 TCP11L1 TMBIM6 TMEM185B TMEM205 TMEM231 TMEM71 TONSL TOX TPM1 TPRKB TPSAB1 TRAM1L1 TREML2 TSC2 TXNDC9 UBE2B UBR4 UGGT1 USP11 USP28 USP5 USP9X VMP1 VPS18 VWA2 WSCD2 XYLT2 YWHAH ZBED3 ZNF331 ZNF382 ZNF391 ZNF655
